Paper: PMC12246773
Source: Rummagene, which extracts columns of genes from supplementary tables. Genes are given as human symbols even where the study used another organism, and not in the table's order.

Column: PMIC-25-e13969.nxml-TABLE_1-Pathway
Genes (20): BDH1, OXCT1, ACAA2, PECR, ACAD11, ACBD7, ACADS, FASN, ACSS3, CYP8B1, TECRL, ACOT2, ACLY, ACAD10, ACADM, CYP4B1, ACACB, AACS, HACD2, ACADL

Column: PMIC-25-e13969.nxml-TABLE_1-Protein_enzyme
Genes (28): HSD17B12, ACSF2, ACOT13, SLC25A1, CPT2, ACOT8, NUDT19, ACOX3, ALDH3A2, CYP1A2, SCP2, EHHADH, HSD17B4, ACOT4, HACL1, MECR, ACOX1, CROT, ACOX2, ACACA, CBR4, HAO2, CPT1B, ACOT12, HMGCS2, AMACR, PDK1, SLC22A5
